Paper: PMC12631847 (part 3 of 6)
Gene lists read by software from the paper's tables and supplementary files (Rummagene). Names were converted to human gene symbols, whatever the organism studied; row order is not kept.

Column: ADVS-12-e02269-s003.xlsx-4_Unique_22B_vs_EV-Gene_Name
Genes (577): AAK1 ABCF2 ABRAXAS2 ACBD3 ACLY ACOT7 ACTR3 ADAR ADSL ADSS2 AFAP1 AFDN AGO2 AHNAK2 AIMP2 AIP AKAP1 AKAP12 AKAP8L AKAP9 ALDOC AMPD2 ANKHD1 ANKRD17 ANLN ANXA4 ANXA6 AP1M1 APBB2 API5 APLP2 ARFGAP3 ARFGEF1 ARID1A ARID1B ASNS ATAD3B ATG3 ATL3 ATP13A1 ATP6V1A ATXN2 AXL BAG3 BAIAP2 BAIAP2L1 BAZ1B BCAR1 BCLAF1 BEGAIN BET1 BOLA2 BRAT1 C5orf24 CACYBP CALD1 CALM2 CAMK2D CAND1 CAPRIN1 CARM1 CAV1 CBL CBR1 CBX3 CCAR1 CCDC50 CD2AP CDC37 CDC40 CDC5L CDCP1 CDH2 CDKAL1 CDV3 CEP170 CHCHD3 CIRBP CKB CLASP1 CLASP2 CLINT1 CLPP CLTA CNBP CNN2 CNN3 CNOT1 CNOT12 COIL COPB2 COPG1 COPS2 CORO1B CORO1C CPNE8 CPSF6 CPSF7 CRIP2 CSDE1 CSTB CSTF2 CTNNB1 CTNND1 CTPS1 CYFIP1 DBNL DCBLD2 DCTN2 DCTN4 DCTPP1 DDX39A DDX42 DDX46 DDX47 DHX36 DNAJC13 DNMBP DOCK7 DPF2 DPYSL3 DSG2 DST DVL2 DYNC1I2 ECE1 ECH1 EDC4 EEA1 EEF1B2 EFHD2 EHD1 EIF2B3 EIF3A EIF3G EIF3J EIF4A2 EIF4G1 EIF4G3 EIF4H EIF6 ELAVL1 EML4 ENTR1 EPB41L2 EPS8 ERBIN ERC1 ERRFI1 EWSR1 FARSB FIP1L1 FKBP4 FLII FLNA FLNC FMR1 FNDC3B FOXK1 FRYL FTSJ3 FUBP1 FUBP3 FXR1 FXR2 G3BP1 G3BP2 GAGE2D GAGE6 GAK GAPVD1 GARS1 GCN1 GEMIN5 GFPT1 GFPT2 GIGYF2 GMPS GNAI2 GNAS GNL1 GOLGA2 GOLGA3 GOPC GPD2 GSPT1 GSTP1 HBS1L HCFC1 HDAC2 HDGF HELZ2 HGS HLA-A HMMR HMOX2 HNRNPDL HNRNPR HSPA4 IGBP1 IGF2BP1 IGF2BP2 IGF2BP3 IK IL6ST ILF2 IMMT IMPA1 INA IRF2BPL IST1 ITGA2 ITGA3 JAK1 JPT1 JUND KANK2 KARS1 KCTD5 KIF23 KIF2C KIF4A KIF5B KLC1 KLC4 KPNA1 KPNA2 KPNA6 KPNB1 KRT18 LAP3 LARP1 LARP4 LARP4B LARS1 LAS1L LASP1 LIMA1 LIN28B LLGL1 LMNA LMO7 LRRC47 LRRFIP1 LSG1 LSR LUC7L2 MACF1 MAGEA4 MAGED2 MAGOHB MAN1B1 MAP2 MAPRE1 MARS1 MCM2 MCM3 MCM4 MCM7 MDC1 MED12 MFN2 MKI67 MOV10 MPDZ MYG1 MYH10 NAP1L1 NAP1L4 NARS1 NASP NBN NCBP2 NCOA2 NDC80 NECTIN2 NEK9 NELFA NELFE NFKB2 NIBAN1 NIFK NMT1 NPEPPS NPLOC4 NR3C1 NRDC NSFL1C NSUN2 NUDCD1 NUFIP2 NUMB NUMBL NUP107 NUP205 NUP214 NUP35 NUP98 OCIAD1 OCLN OGA OGT PABPN1 PACSIN2 PAICS PALM2AKAP2 PALS2 PANK4 PAPSS1 PAPSS2 PARD3 PARK7 PARP4 PCBP2 PCMT1 PCYT1A PDLIM1 PDLIM7 PFKL PFN2 PGLS PGRMC1 PGRMC2 PHACTR4 PHGDH PHLDB2 PHPT1 PKN2 PKP4 PLIN3 PLS3 PML POLDIP3 POLR1C POLR1E POLR2A POLR2B PPA1 PPAT PPFIA1 PPFIBP1 PPHLN1 PPIL4 PPM1G PPP1CA PPP1CB PPP1R13L PPP1R18 PPP2CA PQBP1 PRDX6 PRKAA1 PRKAR2A PRPF40A PRPF6 PRRC2A PRRC2B PSMC3 PSMC4 PSMC5 PSMC6 PSMD11 PSMD2 PSMD4 PSME3 PSPC1 PTBP3 PTK2 PTPN1 PTPN11 PTPN23 PURB PXN PYM1 QKI RAB13 RAB1B RAB5C RAB8A RACGAP1 RAD50 RAI1 RAI14 RANGAP1 RAP1B RBBP7 RBM10 RBM17 RBM25 RBM27 RBM3 RBM39 RBM4 RBM4B RBM8A RCC1 RELA RELB RER1 RFC2 RGPD3 RHOG RIPK1 RNH1 RNMT RPA1 RPA2 RPAP3 RPRD1B RPRD2 RPS10 RPS17 RPS21 RRAS RTN1 RTN4 RUVBL1 SAE1 SAFB SAFB2 SART1 SART3 SCFD1 SCRIB SDHA SEC22B SEC23A SEC23B SEC23IP SEC24A SEC24B SEPTIN2 SEPTIN9 SERBP1 SF1 SF3B2 SF3B3 SH3GL1 SHC1 SIN3A SIPA1L3 SLAIN2 SLC25A12 SLC38A2 SLC4A1AP SLU7 SMAD3 SMARCC1 SMC1A SMC2 SMC3 SMCHD1 SMG9 SNAP23 SNAP29 SNRNP70 SNRPE SNX1 SNX6 SNX9 SPAG9 SPATS2 SPATS2L SPCS2 SPDL1 SPRY4 SPTAN1 SPTLC1 SPTLC2 SQSTM1 SRI SRM SRPK1 SRPRA SRSF2 SRSF3 SRSF7 SS18 SSRP1 ST13 STAM STAM2 STAT3 STAU2 STX5 STX7 STXBP3 SUGT1 SUPT5H SVIL SYNGR2 SYNM SYNPO TACC1 TACC3 TAF15 TBC1D15 TBCA TBCB TCEA1 TCF25 TDRD12 THRAP3 TJAP1 TJP1 TJP2 TMOD3 TMPO TNIK TNPO1 TNRC6B TOR1AIP1 TP53BP1 TP53BP2 TPM1 TPM3 TPM4 TPX2 TRA2B TRAF1 TRIP11 TRIP12 TRIP13 TRIP6 TRPV2 TSG101 TSLIG3B TSR1 TUBA1C TUBB6 TUT7 TWF1 TWF2 TXLNA TXLNG UBA1 UBA2 UBXN4 UFL1 UHRF1 USO1 USP10 USP14 USP15 USP19 USP5 USP7 USP9X UTRN VAPA VASP VCPIP1 VTA1 VTI1B WASF2 WDR36 WDR62 WNK1 XPO5 XRN1 XRN2 YAP1 YBX3 YIF1B YLPM1 YTHDF1 YTHDF2 YWHAQ ZC3H14 ZC3HAV1 ZC3HAV1L ZDHHC5 ZFPL1 ZFR ZNF207 ZNF326 ZYX

Column: ADVS-12-e02269-s003.xlsx-5_Unique_22B_vs_H2O2-Gene_Name
Genes (391): AAK1 ABRAXAS2 ACBD3 ACTR2 ACTR3 ADAM9 ADSL ADSS2 AFAP1 AFDN AGO2 AIP AKAP1 AKAP8L ALDOC ANKHD1 ANKRD17 ANLN AP1M1 AP3B1 APBB2 APLP2 APP ARFGAP3 ARFGEF1 ARID1A ARID1B ATG3 ATP13A1 ATP2A2 ATP2B4 ATXN2 ATXN2L BAG3 BAIAP2 BCAR1 BEGAIN BET1 BOLA2 BRAT1 C5orf24 CALD1 CARM1 CAST CBL CBR1 CCAR1 CD2AP CDC40 CDC5L CDCP1 CDH2 CDKAL1 CDV3 CEP170 CIRBP CLASP1 CLASP2 CLPP CLTA CNBP CNN3 CNOT1 COLGALT1 COPB1 COPS2 CPNE3 CPNE8 CPSF6 CSTB CSTF2 CTNND1 CTPS1 DCBLD2 DCTN2 DCTN4 DCTPP1 DDX21 DDX24 DDX27 DDX39A DDX42 DHX36 DNAJC13 DNAJC2 DNMBP DPF2 DSG2 DST DVL2 ECE1 EDC4 EEA1 EHD1 EIF2B3 EIF3J EIF3K EIF4A2 EIF4G3 EIF5 EML4 ENTR1 EPB41L2 ERBIN ERC1 ERRFI1 FAM120A FERMT2 FIP1L1 FLNA FNDC3B FRYL FTSJ3 FUBP1 FXR2 GAGE2D GAGE6 GAK GAPVD1 GEMIN5 GFPT1 GFPT2 GIGYF2 GNAI2 GNAS GNL3 GOLGA2 GOLGA3 GOLGA5 GOPC GPD2 GSTO1 GSTP1 H3-7 HBS1L HCFC1 HDGF HLA-A HLA-B HLA-C HMMR HNRNPDL HNRNPH2 HSPA4 IARS1 IGBP1 IK IL6ST ILF2 IRF2BPL IST1 ITGA2 JPT1 JUND KANK2 KCTD5 KIF2A KIF2C KLC4 KPNA6 LARP4B LARS1 LAS1L LMNA LMO7 LRRFIP1 LSG1 LSR LUZP1 MAN1B1 MAP1B MCM3 MCM5 MDC1 MED12 MFN2 MKI67 MPDZ MTA2 MTDH MYG1 NAP1L4 NARS1 NBN NCBP2 NDC80 NECTIN2 NEK9 NELFA NELFE NFKB2 NIBAN1 NIFK NMT1 NPEPPS NR3C1 NRDC NSFL1C NUFIP2 NUMB NUMBL NUP107 NUP205 NUP35 NUP98 OAS3 OCIAD1 OCLN OGA PABPN1 PACSIN2 PALM2AKAP2 PALS2 PANK4 PAPSS1 PARD3 PARP4 PCYT1A PDCD6 PDLIM1 PDLIM5 PFKL PFKP PFN2 PGLS PGRMC1 PGRMC2 PHACTR4 PHLDB2 PHPT1 PKN2 PKP4 PLIN3 PML POLR1C POLR2B PPA1 PPAT PPFIA1 PPFIBP1 PPHLN1 PPM1G PPP1R12A PPP1R13L PPP2R5D PQBP1 PRDX4 PRKAA1 PRPF40A PRRC2A PRRC2B PSIP1 PSMC3 PSMC6 PSMD4 PSMD6 PSME2 PSME3 PTK2 PTPN1 PUM1 PURB PXN PYGB RAB5C RAB6A RAC1 RAI1 RAI14 RANGAP1 RAP1B RBBP7 RBM10 RBM15 RBM17 RBM27 RBM39 RBM4 RBM4B RBM8A RFC2 RGPD3 RHOG RPA2 RPAP3 RPRD1B RPRD2 RRAS RTN1 RTN4 RUFY1 SAE1 SAFB SAFB2 SART3 SCFD1 SCRIB SEC23B SEC23IP SEC24A SEC24B SEC24C SF3B3 SFXN3 SHC1 SIN3A SIPA1L3 SLAIN2 SLC25A12 SLC38A2 SLC4A1AP SLU7 SMAD3 SMARCC1 SNAP29 SNRPE SNW1 SNX1 SNX9 SPCS2 SPDL1 SPRY4 SPTLC2 SRI SRPK1 SRPRA SRPRB SRRT SRSF3 SRSF7 SS18 SSRP1 STAM STAM2 STAU1 STAU2 STOML2 STX5 STXBP3 SUGT1 SVIL SYNGR2 SYNM SYNPO TACC1 TACC3 TAF15 TBC1D15 TBCA TCF25 TDRD12 TJAP1 TMOD3 TNIK TNPO1 TNRC6B TOR1AIP1 TP53BP1 TP53BP2 TPM1 TPM3 TRIP11 TRIP13 TRPV2 TSLIG3B TSR1 TUT7 TXLNG UBA1 UBAP2 UBAP2L UHRF1 USP15 USP19 USP7 USP9X VTI1B WASF2 WDR62 WNK1 XRN1 YAP1 YIF1B YTHDF1 YTHDF2 ZC3H14 ZC3HAV1L ZDHHC5 ZFPL1 ZFR ZNF207

Column: ADVS-12-e02269-s003.xlsx-6_Unique_22B_vs_EV-H2O2-Unnamed_1; ADVS-12-e02269-s003.xlsx-13_CRAPome_analysis-Unnamed_2
Genes (333): AAK1 ABRAXAS2 ACBD3 ACTR3 ADSL ADSS2 AFAP1 AFDN AGO2 AIP AKAP1 AKAP8L ALDOC ANKHD1 ANKRD17 ANLN AP1M1 APBB2 APLP2 ARFGAP3 ARFGEF1 ARID1A ARID1B ATG3 ATP13A1 ATXN2 BAG3 BAIAP2 BCAR1 BEGAIN BET1 BOLA2 BRAT1 C5orf24 CALD1 CARM1 CBL CBR1 CCAR1 CD2AP CDC40 CDC5L CDCP1 CDH2 CDKAL1 CDV3 CEP170 CIRBP CLASP1 CLASP2 CLPP CLTA CNBP CNN3 CNOT1 COPS2 CPNE8 CPSF6 CSTB CSTF2 CTNND1 CTPS1 DCBLD2 DCTN2 DCTN4 DCTPP1 DDX39A DDX42 DHX36 DNAJC13 DNMBP DPF2 DSG2 DST DVL2 ECE1 EDC4 EEA1 EHD1 EIF2B3 EIF3J EIF4A2 EIF4G3 EML4 ENTR1 EPB41L2 ERBIN ERC1 ERRFI1 FIP1L1 FLNA FNDC3B FRYL FTSJ3 FUBP1 FXR2 GAGE2D GAGE6 GAK GAPVD1 GEMIN5 GFPT1 GFPT2 GIGYF2 GNAI2 GNAS GOLGA2 GOLGA3 GOPC GPD2 GSTP1 HBS1L HCFC1 HDGF HLA-A HMMR HNRNPDL HSPA4 IGBP1 IK IL6ST ILF2 IRF2BPL IST1 ITGA2 JPT1 JUND KANK2 KCTD5 KIF2C KLC4 KPNA6 LARP4B LARS1 LAS1L LMNA LMO7 LRRFIP1 LSG1 LSR MAN1B1 MCM3 MDC1 MED12 MFN2 MKI67 MPDZ MYG1 NAP1L4 NARS1 NBN NCBP2 NDC80 NECTIN2 NEK9 NELFA NELFE NFKB2 NIBAN1 NIFK NMT1 NPEPPS NR3C1 NRDC NSFL1C NUFIP2 NUMB NUMBL NUP107 NUP205 NUP35 NUP98 OCIAD1 OCLN OGA PABPN1 PACSIN2 PALM2AKAP2 PALS2 PANK4 PAPSS1 PARD3 PARP4 PCYT1A PDLIM1 PFKL PFN2 PGLS PGRMC1 PGRMC2 PHACTR4 PHLDB2 PHPT1 PKN2 PKP4 PLIN3 PML POLR1C POLR2B PPA1 PPAT PPFIA1 PPFIBP1 PPHLN1 PPM1G PPP1R13L PQBP1 PRKAA1 PRPF40A PRRC2A PRRC2B PSMC3 PSMC6 PSMD4 PSME3 PTK2 PTPN1 PURB PXN RAB5C RAI1 RAI14 RANGAP1 RAP1B RBBP7 RBM10 RBM17 RBM27 RBM39 RBM4 RBM4B RBM8A RFC2 RGPD3 RHOG RPA2 RPAP3 RPRD1B RPRD2 RRAS RTN1 RTN4 SAE1 SAFB SAFB2 SART3 SCFD1 SCRIB SEC23B SEC23IP SEC24A SEC24B SF3B3 SHC1 SIN3A SIPA1L3 SLAIN2 SLC25A12 SLC38A2 SLC4A1AP SLU7 SMAD3 SMARCC1 SNAP29 SNRPE SNX1 SNX9 SPCS2 SPDL1 SPRY4 SPTLC2 SRI SRPK1 SRPRA SRSF3 SRSF7 SS18 SSRP1 STAM STAM2 STAU2 STX5 STXBP3 SUGT1 SVIL SYNGR2 SYNM SYNPO TACC1 TACC3 TAF15 TBC1D15 TBCA TCF25 TDRD12 TJAP1 TMOD3 TNIK TNPO1 TNRC6B TOR1AIP1 TP53BP1 TP53BP2 TPM1 TPM3 TRIP11 TRIP13 TRPV2 TSLIG3B TSR1 TUT7 TXLNG UBA1 UHRF1 USP15 USP19 USP7 USP9X VTI1B WASF2 WDR62 WNK1 XRN1 YAP1 YIF1B YTHDF1 YTHDF2 ZC3H14 ZC3HAV1L ZDHHC5 ZFPL1 ZFR ZNF207

Column: ADVS-12-e02269-s003.xlsx-7_Significant_RQ_vs_EV-Gene_Name
Genes (159): ACTG1 ACTN4 AHCY AHNAK AK2 ALDOA ANXA1 ANXA11 ANXA2 ANXA5 ATP2B1 ATP2B4 CAPZA1 CAPZB CCAR2 CCT2 CCT3 CCT4 CCT5 CCT6A CCT7 CCT8 CFL1 CLIC1 COPA DDX1 DDX21 DDX39B DDX3X DDX5 DHX15 DHX9 DPYSL2 DSTN DYNC1H1 EEF1A1 EEF1G EEF2 EIF2S3 EIF3E EIF3I EIF3L EIF4A1 ESYT1 FASN FLNA GBP1 GDI2 GNAI3 HDLBP HNRNPA0 HNRNPA1 HNRNPA2B1 HNRNPA3 HNRNPAB HNRNPC HNRNPD HNRNPH1 HNRNPH3 HNRNPK HNRNPM HNRNPU HNRNPUL1 HSP90AA1 HSP90AB1 HSPA1B HSPA8 HSPB1 HSPD1 HSPH1 IMPDH2 ITGB1 KHDRBS1 LDHA LDHB LGALS1 LMNA MSN MTHFD1 MVP MX1 MYH9 MYL6 MYO1C MYOF NAMPT NONO NOP58 NPM1 NQO1 NUMA1 PABPC1 PCBP1 PDCD6IP PDLIM5 PFKP PFN1 PGD PHB1 PLEC PPIA PRDX1 PRDX2 PRKDC PRPF8 PSME2 PTBP1 QARS1 RAB11B RAB14 RAB32 RAB6A RAB7A RBM14 RECQL RPL11 RPL12 RPL3 RPN1 RPS27 RPS8 RPS9 RRBP1 RUVBL2 S100A11 SAMHD1 SARS1 SCAMP3 SDCBP SEC24C SEC31A SF3B1 SFPQ SFXN1 SHMT2 SND1 SPART STRAP TAGLN2 TARS1 TBL2 TCP1 TKT TLN1 TRIM28 TUBA1B TUBB TUBB4B UAP1 VCP VDAC2 VIM XRCC6 YBX1 YWHAB YWHAE YWHAG YWHAH YWHAZ

Column: ADVS-12-e02269-s003.xlsx-8_Significant_RQ_vs_H2O2-Gene_Name
Genes (199): AARS1 ACTB ACTN4 AHCY ALDOA ANXA1 ANXA2 AP2B1 APEX1 ARF1 ARHGEF2 ATP1A1 ATP2B1 BCAP31 CANX CAP1 CAPZA1 CAPZB CAV1 CCAR2 CCT2 CCT3 CCT4 CCT7 CCT8 CDC42 CFL1 CLIC1 CLTC COPB2 CSE1L DDX3X DHX15 DHX9 DPYSL2 DYNC1H1 EEF1D EEF1G EEF2 EIF2S1 EIF2S3 EIF3A EIF3C EIF3E EIF3L EIF4A1 EMD EPRS1 EZR FAM120A FASN FLNA FOXK1 FSCN1 G6PD GARS1 GART GDI2 GNAI3 HDLBP HK1 HMGB1 HNRNPA1 HNRNPA2B1 HNRNPAB HNRNPC HNRNPD HNRNPF HNRNPH3 HNRNPK HNRNPL HNRNPM HNRNPU HSP90AA1 HSP90AB1 HSPA1B HSPA5 HSPA8 HSPB1 HSPH1 ILF3 IMPDH2 IQGAP1 ISG15 ITGB1 KHDRBS1 KLC1 KPNA3 KPNB1 LDHA LDHB LGALS1 LMNA MACROH2A1 MAP4 MATR3 MTHFD1 MX1 MYH9 MYL6 MYO1C MYOF NAMPT NONO NQO1 NSDHL NUDT5 OPTN P4HB PABPC1 PARP1 PCBP1 PCNA PDCD6IP PDIA3 PDIA4 PFKP PFN1 PGD PGK1 PHB1 PLEC PLOD1 PPIA PPP1R12A PRDX1 PRDX2 PRKDC PRPF8 PSMC2 QARS1 RAB14 RAB18 RAB2A RAB6A RAB7A RACK1 RARS1 RBM14 RBMX RER1 RPL11 RPL30 RPL4 RPL5 RPL6 RPL7 RPN1 RPS11 RPS2 RPS27A RPS3A RPS4X RPS6 RPS8 RPS9 RPSA RRBP1 RUVBL1 RUVBL2 S100A11 SDCBP SFPQ SFXN1 SLC1A5 SLC25A3 SLC25A6 SNAP29 SND1 SNRNP70 SRPRA TAGLN2 TBC1D22B TCP1 TECR TJP1 TKT TLN1 TPM3 TRAP1 TUBB TUBB3 TUBB4B UAP1 UGDH UQCRC1 VARS1 VCL VCP VDAC2 VIM WDR1 XRCC6 YWHAB YWHAG YWHAH YWHAQ YWHAZ ZC3HAV1

Column: ADVS-12-e02269-s003.xlsx-9_Significant_RQ_vs_EV-H2O2-Unnamed_1; ADVS-12-e02269-s003.xlsx-13_CRAPome_analysis-Unnamed_3
Genes (107): ACTN4 AHCY ALDOA ANXA1 ANXA2 ATP2B1 CAPZA1 CAPZB CCAR2 CCT2 CCT3 CCT4 CCT7 CCT8 CFL1 CLIC1 DDX3X DHX15 DHX9 DPYSL2 DYNC1H1 EEF1G EEF2 EIF2S3 EIF3E EIF3L EIF4A1 FASN FLNA GDI2 GNAI3 HDLBP HNRNPA1 HNRNPA2B1 HNRNPAB HNRNPC HNRNPD HNRNPH3 HNRNPK HNRNPM HNRNPU HSP90AA1 HSP90AB1 HSPA1B HSPA8 HSPB1 HSPH1 IMPDH2 ITGB1 KHDRBS1 LDHA LDHB LGALS1 LMNA MTHFD1 MX1 MYH9 MYL6 MYO1C MYOF NAMPT NONO NQO1 PABPC1 PCBP1 PDCD6IP PFKP PFN1 PGD PHB1 PLEC PPIA PRDX1 PRDX2 PRKDC PRPF8 QARS1 RAB14 RAB6A RAB7A RBM14 RPL11 RPN1 RPS8 RPS9 RRBP1 RUVBL2 S100A11 SDCBP SFPQ SFXN1 SND1 TAGLN2 TCP1 TKT TLN1 TUBB TUBB4B UAP1 VCP VDAC2 VIM XRCC6 YWHAB YWHAG YWHAH YWHAZ

Column: ADVS-12-e02269-s003.xlsx-10_Unique_RQ_vs_EV-Gene_Name
Genes (443): AAK1 ABCE1 ABCF2 ABI1 ACBD3 ACLY ACOT2 ACTR3 ADAR ADSL AFAP1 AGO2 AIMP2 AIP AKR1A1 ALDH7A1 ALDOC AMPD2 ANK1 ANKFY1 ANKHD1 ANKRD17 ANLN ANXA4 ANXA6 AP1M1 AP3D1 API5 APLP2 ARFGAP1 ARFGAP3 ARFGEF1 ARFGEF2 ARHGEF10 ARID1A ARL8A ASNS ATG3 ATL3 ATP13A1 ATP2C1 ATP6V1B2 ATXN2 BAG3 BCAR1 BCAR3 BCLAF1 BLZF1 BOLA2 CACYBP CALD1 CALM2 CAMK2D CAMK4 CAND1 CAPN1 CAPN2 CAPRIN1 CARM1 CARS1 CAV1 CBR1 CBR3 CCDC50 CD2AP CDC37 CDC5L CDCP1 CDKN2A CDV3 CEP170 CHCHD3 CLINT1 CLTA CLUH CNDP2 CNN2 CNN3 CNOT1 CNOT12 COMT COPB2 COPG1 COPS2 CORO1B CORO1C CPSF6 CPSF7 CRIP2 CSTB CTNNB1 CTNND1 CTPS1 CYFIP1 DBNL DCTN1 DCTN2 DCTPP1 DDX42 DFFA DHX36 DIAPH1 DIDO1 DIS3 DNAJC1 DNAJC13 DNMBP DOCK7 DST DTX3L DYM EDC4 EEA1 EEF1B2 EGFR EHD1 EHD2 EIF2AK2 EIF3A EIF3G EIF4A2 EIF4G1 EIF4G2 EIF4G3 EIF6 EPS8 ERBIN ERC1 EWSR1 FADS2 FAM50A FARSB FKBP4 FKBP8 FLII FLNA FMR1 FNDC3B FOXK1 FRMD4A FUBP1 FUBP3 FXR1 FXR2 G3BP1 G3BP2 GAK GAPVD1 GARS1 GBF1 GFPT1 GFPT2 GJA1 GLRX3 GMPS GNAI2 GNAS GOLGA2 GOLGA3 GOLGA4 GOPC GPD2 GRHPR GSTP1 GYS1 HARS1 HBS1L HCFC1 HDGF HELZ2 HGS HK2 HMOX2 HNRNPDL HNRNPR HOOK3 HSPA2 HSPA4 HUWE1 IFI16 IFIT3 IGF2BP2 IGF2BP3 IGF2R IKBKG ILF2 IMMT INA IPO5 ITGA3 KANK2 KIF5B KIRREL1 KLC1 KLC2 KPNA1 KPNA2 KPNA3 KPNA6 KPNB1 LAMTOR1 LAP3 LARP1 LARP4 LARP4B LARS1 LASP1 LBR LIMA1 LIMD1 LMNA LRRC47 LRRFIP1 LUC7L2 MACF1 MAGED2 MALT1 MAN1B1 MAPK1 MAPRE1 MARS1 MCM3 MIA3 MICALL1 MKI67 MOV10 MTMR6 MYCBP MYH10 MYH14 MYO1C MYO1E NAP1L1 NARS1 NASP NEK9 NFATC4 NFKB2 NIBAN1 NMT1 NNMT NPLOC4 NR3C1 NSFL1C NSUN2 NUDCD1 NUFIP2 NUP205 NUP88 OAS2 OPTN OTUB1 OTUD4 PACSIN2 PAICS PALM2AKAP2 PARD3 PARK7 PARP4 PBK PCBP2 PCM1 PCMT1 PDLIM1 PDLIM7 PDXDC1 PFAS PFN2 PGAM1 PHGDH PHLDB2 PHPT1 PLIN3 PLPBP PLS3 POLR1C POLR1E POLR2A POLR2B POP1 PPA1 PPFIBP1 PPM1G PPP1R13L PPP1R18 PPP2CA PRDX6 PRKAR1A PRKAR2A PRPF6 PRRC1 PRRC2A PSMC3 PSMC4 PSMC5 PSMC6 PSMD2 PSME1 PSME3 PSPC1 PTK2 PTPN1 PTPN11 PTPN12 PTPN23 PVR PXN RAB13 RAB1B RAB35 RAB5C RAB8A RABGAP1 RAI14 RANBP1 RAP1B RBM17 RBM25 RBM3 RBM4 RBM4B RCC1 RELA RER1 RHOC RHOG RIPK1 RIPK2 RNH1 RNMT ROBO1 RPA1 RRAS RUVBL1 S100A10 SAFB SCAMP4 SCFD1 SCRIB SDHA SEC22B SEC23A SEC23B SEC23IP SEC24A SEC24B SEC24D SEPTIN2 SEPTIN9 SERBP1 SF1 SF3A3 SF3B2 SF3B3 SH3GL1 SHC1 SLAIN2 SLC4A7 SLK SMARCA4 SMC1A SMC2 SNAP29 SNRNP70 SNX9 SPAG9 SPTAN1 SQSTM1 SRM SRPRA STAM STAT3 STK3 STX5 STX7 STXBP3 SUGT1 SUPT5H SVIL SYNCRIP SYNM SYNPO TACC1 TAF15 TAP1 TBC1D15 TBC1D2 TBC1D22A TBC1D22B TBCB TCEA1 THRAP3 TJAP1 TJP1 TJP2 TMF1 TMPO TOE1 TOR1AIP1 TP53BP1 TP53BP2 TPM3 TPM4 TPP2 TPX2 TRA2B TRIP11 TRIP13 TRIP6 TRPS1 TSG101 TUBA1C TUBB6 TXLNA UBA1 UBA6 UBXN4 UCK2 USO1 USP10 USP15 USP5 USP9X UTRN VAPA VPS35 VTA1 WTAP XPO5 XPO7 XRN2 YBX3 YLPM1 YTHDF2 YWHAQ ZC3HAV1 ZDHHC5 ZFPL1 ZFR ZNF207 ZNF326 ZPR1 ZYX

Column: ADVS-12-e02269-s003.xlsx-11_Unique_RQ_vs_H2O2-Gene_Name
Genes (419): AAK1 ABCF1 ABCF2 ABI1 ACBD3 ACSL3 ACSL4 ACTR2 ADAM9 ADAR ADSL AFAP1 AHNAK AIMP2 AIP AK2 AKR1A1 ALDOC AMPD2 ANK1 ANKFY1 ANKHD1 ANKRD17 ANLN ANXA11 ANXA6 AP1M1 AP2A1 AP3D1 API5 APLP2 APP APRT ARFGAP1 ARFGAP3 ARFGEF1 ARFGEF2 ARHGEF10 ARL8A ASNS ATG3 ATG7 ATL3 ATP13A1 ATP2C1 ATP6V1B2 BAG3 BCAR1 BCAR3 BCLAF1 BLZF1 BOLA2 CACYBP CAMK2D CAMK4 CAPN1 CARM1 CAV1 CBR3 CCDC50 CD2AP CDC5L CDCP1 CDKN2A CDV3 CHCHD3 CLINT1 CLTA CLUH CNN3 CNOT1 CNOT12 COMT COPS2 CORO1B CORO1C CPNE3 CPSF7 CRIP2 CTNNA1 CTNND1 CTPS1 CYFIP1 DBNL DCTN2 DCTPP1 DDX1 DDX21 DDX42 DFFA DHX36 DIAPH1 DIDO1 DIS3 DNAJA1 DNAJC1 DNAJC13 DNMBP DOCK7 DST DTX3L DYM EDC4 EEA1 EEF1B2 EFTUD2 EGFR EHD1 EIF2A EIF3D EIF3G EIF4A2 EIF4B EIF4G2 EIF4G3 EIF5 EIF6 EPS8 ERBIN ERC1 ERH ERP29 ERP44 FADS2 FAM50A FERMT2 FKBP8 FLII FLNA FMR1 FNDC3B FRMD4A FUS FXR1 FXR2 G3BP1 G3BP2 GAK GAPVD1 GBF1 GFPT2 GJA1 GLRX3 GNAI2 GOLGA2 GOLGA3 GOLGA4 GOLGA5 GOPC GRHPR GSTP1 GYS1 HARS1 HBS1L HCFC1 HDGF HELZ2 HK2 HLA-A HLA-C HMOX2 HNRNPDL HNRNPR HNRNPUL1 HOOK3 HSPA2 HUWE1 IARS1 IFI16 IFIT1 IKBKG ILF2 INA IPO5 IPO9 ITGA3 KANK2 KIRREL1 KPNA1 KPNA2 KPNA6 KTN1 LAMTOR1 LARP1 LARP4 LARP4B LARS1 LBR LGALS3 LIMA1 LMNA LMNB1 LOXL2 LPP LRRC47 LRRFIP1 LUC7L2 MACF1 MALT1 MAN1B1 MAP1B MAPK1 MARS1 MCM3 MIA3 MICALL1 MIF MKI67 MON2 MOV10 MTDH MTMR6 MYCBP MYH14 MYO1E NAP1L1 NAPA NARS1 NASP NEK9 NFATC4 NFKB2 NIBAN1 NME1-NME2 NMT1 NNMT NPLOC4 NR3C1 NSFL1C NSUN2 NUDC NUFIP2 NUP153 NUP155 NUP88 OAS2 OAS3 OTUD4 P4HA1 P4HA2 PABPC4 PACSIN2 PAICS PAK2 PALM2AKAP2 PARD3 PARK7 PARP4 PCMT1 PDCD5 PDLIM1 PDLIM5 PDLIM7 PDXDC1 PFN2 PGAM1 PHLDB2 PHPT1 PLIN3 PLPBP POLR1C POLR1E POP1 PPFIBP1 PPM1G PPP1R13L PRDX4 PRKAR2A PRMT1 PRPF6 PRRC1 PRRC2A PRRC2C PSMC3 PSMC5 PSMC6 PSMD2 PSME1 PSME3 PSPC1 PTBP1 PTK2 PTPN1 PTPN11 PTPN12 PTPN23 PUM1 PVR PXN RAB35 RAB6C RAB8A RABGAP1 RAI14 RALY RANBP1 RANBP2 RAP1B RBM17 RBM25 RBM3 RBM4 RBM4B RELA RHOC RHOG RIPK1 RIPK2 RNMT ROBO1 RPA1 RRAS RRAS2 RUFY1 S100A10 SACM1L SAMHD1 SCAMP4 SCFD1 SCRIB SEC16A SEC22B SEC23A SEC23B SEC23IP SEC24B SEC31A SEPTIN7 SERBP1 SF1 SF3B1 SF3B2 SF3B3 SH3GL1 SH3GLB1 SH3PXD2B SHC1 SLAIN2 SLC25A13 SLC4A7 SLK SMARCA4 SMC1A SMC2 SNW1 SNX9 SPAG9 SPART SRM SRSF1 STAM STAT1 STIP1 STK3 STX5 STX7 STXBP3 SUGT1 SUN1 SUPT5H SYNCRIP SYNM SYNPO TACC1 TAF15 TAP1 TARS1 TBC1D15 TBC1D2 TBC1D22A TBCB TBL2 TCEA1 TFG THRAP3 TIPRL TJAP1 TJP2 TMF1 TOE1 TOR1AIP1 TP53BP1 TP53BP2 TPM3 TPM4 TPX2 TRA2B TRIP13 TRIP6 TRMT1 TSG101 TXLNA TXN UBAP2 UBXN4 UCK2 USO1 USP15 USP5 USP9X UTRN VAPA VPS35 VTA1 WTAP XPO1 XPO5 XPO7 XRN2 YBX3 YLPM1 YTHDF2 YTHDF3 ZDHHC5 ZFPL1 ZFR ZNF207 ZNF326 ZPR1

Column: ADVS-12-e02269-s003.xlsx-12_Unique_RQ_vs_EV-H2O2-Unnamed_1; ADVS-12-e02269-s003.xlsx-13_CRAPome_analysis-Unnamed_4
Genes (330): AAK1 ABCF2 ABI1 ACBD3 ADAR ADSL AFAP1 AIMP2 AIP AKR1A1 ALDOC AMPD2 ANK1 ANKFY1 ANKHD1 ANKRD17 ANLN ANXA6 AP1M1 AP3D1 API5 APLP2 ARFGAP1 ARFGAP3 ARFGEF1 ARFGEF2 ARHGEF10 ARL8A ASNS ATG3 ATL3 ATP13A1 ATP2C1 ATP6V1B2 BAG3 BCAR1 BCAR3 BCLAF1 BLZF1 BOLA2 CACYBP CAMK2D CAMK4 CAPN1 CARM1 CAV1 CBR3 CCDC50 CD2AP CDC5L CDCP1 CDKN2A CDV3 CHCHD3 CLINT1 CLTA CLUH CNN3 CNOT1 CNOT12 COMT COPS2 CORO1B CORO1C CPSF7 CRIP2 CTNND1 CTPS1 CYFIP1 DBNL DCTN2 DCTPP1 DDX42 DFFA DHX36 DIAPH1 DIDO1 DIS3 DNAJC1 DNAJC13 DNMBP DOCK7 DST DTX3L DYM EDC4 EEA1 EEF1B2 EGFR EHD1 EIF3G EIF4A2 EIF4G2 EIF4G3 EIF6 EPS8 ERBIN ERC1 FADS2 FAM50A FKBP8 FLII FLNA FMR1 FNDC3B FRMD4A FXR1 FXR2 G3BP1 G3BP2 GAK GAPVD1 GBF1 GFPT2 GJA1 GLRX3 GNAI2 GOLGA2 GOLGA3 GOLGA4 GOPC GRHPR GSTP1 GYS1 HARS1 HBS1L HCFC1 HDGF HELZ2 HK2 HMOX2 HNRNPDL HNRNPR HOOK3 HSPA2 HUWE1 IFI16 IKBKG ILF2 INA IPO5 ITGA3 KANK2 KIRREL1 KPNA1 KPNA2 KPNA6 LAMTOR1 LARP1 LARP4 LARP4B LARS1 LBR LIMA1 LMNA LRRC47 LRRFIP1 LUC7L2 MACF1 MALT1 MAN1B1 MAPK1 MARS1 MCM3 MIA3 MICALL1 MKI67 MOV10 MTMR6 MYCBP MYH14 MYO1E NAP1L1 NARS1 NASP NEK9 NFATC4 NFKB2 NIBAN1 NMT1 NNMT NPLOC4 NR3C1 NSFL1C NSUN2 NUFIP2 NUP88 OAS2 OTUD4 PACSIN2 PAICS PALM2AKAP2 PARD3 PARK7 PARP4 PCMT1 PDLIM1 PDLIM7 PDXDC1 PFN2 PGAM1 PHLDB2 PHPT1 PLIN3 PLPBP POLR1C POLR1E POP1 PPFIBP1 PPM1G PPP1R13L PRKAR2A PRPF6 PRRC1 PRRC2A PSMC3 PSMC5 PSMC6 PSMD2 PSME1 PSME3 PSPC1 PTK2 PTPN1 PTPN11 PTPN12 PTPN23 PVR PXN RAB35 RAB8A RABGAP1 RAI14 RANBP1 RAP1B RBM17 RBM25 RBM3 RBM4 RBM4B RELA RHOC RHOG RIPK1 RIPK2 RNMT ROBO1 RPA1 RRAS S100A10 SCAMP4 SCFD1 SCRIB SEC22B SEC23A SEC23B SEC23IP SEC24B SERBP1 SF1 SF3B2 SF3B3 SH3GL1 SHC1 SLAIN2 SLC4A7 SLK SMARCA4 SMC1A SMC2 SNX9 SPAG9 SRM STAM STK3 STX5 STX7 STXBP3 SUGT1 SUPT5H SYNCRIP SYNM SYNPO TACC1 TAF15 TAP1 TBC1D15 TBC1D2 TBC1D22A TBCB TCEA1 THRAP3 TJAP1 TJP2 TMF1 TOE1 TOR1AIP1 TP53BP1 TP53BP2 TPM3 TPM4 TPX2 TRA2B TRIP13 TRIP6 TSG101 TXLNA UBXN4 UCK2 USO1 USP15 USP5 USP9X UTRN VAPA VPS35 VTA1 WTAP XPO5 XPO7 XRN2 YBX3 YLPM1 YTHDF2 ZDHHC5 ZFPL1 ZFR ZNF207 ZNF326 ZPR1

Column: ADVS-12-e02269-s003.xlsx-13_CRAPome_analysis-Unnamed_6
Genes (18): ACO2 AK2 ANXA11 ATP2B1 EGFR GNAI3 ITGB1 LGALS1 MVP MYO1C MYOF RECQL RRBP1 SEC31A SFXN1 TBC1D22B TBL2 TKT

Column: ADVS-12-e02269-s003.xlsx-13_CRAPome_analysis-Unnamed_7
Genes (273): AAK1 ABRAXAS2 ACBD3 ACTR3 ADSL ADSS2 AFAP1 AFDN AGO2 AIP AKAP1 AKAP8L ALDOC ANKHD1 ANKRD17 ANLN AP1M1 APBB2 APLP2 ARFGAP3 ARFGEF1 ARID1A ARID1B ATG3 ATP13A1 ATXN2 BAG3 BAIAP2 BCAR1 BEGAIN BET1 BRAT1 C5orf24 CALD1 CARM1 CBL CBR1 CCAR1 CD2AP CDC40 CDCP1 CDH2 CDKAL1 CDV3 CEP170 CLASP1 CLASP2 CLPP CLTA CNBP CNOT1 COPS2 CPNE8 CSTB CTNND1 DCBLD2 DCTN4 DCTPP1 DHX36 DNAJC13 DNMBP DPF2 DSG2 DST DVL2 ECE1 EDC4 EEA1 EHD1 EIF2B3 EIF3J EML4 ENTR1 ERBIN ERC1 ERRFI1 FNDC3B FRYL FXR2 GAGE2D GAGE6 GAK GAPVD1 GEMIN5 GFPT1 GFPT2 GIGYF2 GNAI2 GOLGA2 GOLGA3 GOPC GPD2 GSTP1 HBS1L HDGF HLA-A HMMR IGBP1 IK IL6ST IRF2BPL IST1 ITGA2 JPT1 JUND KANK2 KCTD5 KIF2C KLC4 KPNA6 LARP4B LAS1L LMO7 LRRFIP1 LSG1 LSR MAN1B1 MDC1 MED12 MFN2 MPDZ MYG1 NARS1 NBN NCBP2 NDC80 NECTIN2 NEK9 NELFA NELFE NFKB2 NIBAN1 NIFK NMT1 NPEPPS NR3C1 NRDC NSFL1C NUMB NUMBL NUP107 NUP205 NUP35 NUP98 OCIAD1 OCLN OGA PACSIN2 PALM2AKAP2 PALS2 PANK4 PAPSS1 PARD3 PARP4 PCYT1A PDLIM1 PGLS PGRMC1 PGRMC2 PHACTR4 PHLDB2 PHPT1 PKN2 PKP4 PLIN3 PML POLR1C POLR2B PPAT PPFIA1 PPFIBP1 PPHLN1 PPM1G PPP1R13L PQBP1 PRKAA1 PRRC2B PTK2 PTPN1 PURB PXN RAB5C RAI1 RAI14 RAP1B RBM27 RBM4 RBM4B RBM8A RFC2 RHOG RPA2 RPAP3 RPRD1B RPRD2 RRAS RTN1 RTN4 SAE1 SCFD1 SCRIB SEC23B SEC23IP SEC24A SEC24B SHC1 SIN3A SIPA1L3 SLAIN2 SLC25A12 SLC38A2 SLC4A1AP SLU7 SMAD3 SMARCC1 SNAP29 SNX1 SNX9 SPCS2 SPDL1 SPRY4 SPTLC2 SRI SRPK1 SRPRA SS18 SSRP1 STAM STAM2 STAU2 STX5 STXBP3 SVIL SYNGR2 SYNM SYNPO TACC1 TACC3 TBC1D15 TBCA TCF25 TDRD12 TJAP1 TMOD3 TNIK TNPO1 TNRC6B TOR1AIP1 TP53BP1 TP53BP2 TRIP11 TRIP13 TRPV2 TSLIG3B TSR1 TUT7 TXLNG UHRF1 USP19 USP9X VTI1B WASF2 WDR62 WNK1 XRN1 YAP1 YIF1B YTHDF1 ZC3H14 ZC3HAV1L ZDHHC5 ZFPL1 ZNF207

Column: ADVS-12-e02269-s003.xlsx-13_CRAPome_analysis-Unnamed_8
Genes (23): ANXA1 ATP2B1 CLIC1 GDI2 GNAI3 HSPB1 ITGB1 LGALS1 MX1 MYO1C MYOF NAMPT NQO1 PGD RAB14 RAB6A RAB7A RRBP1 S100A11 SDCBP SFXN1 TKT UAP1

Column: ADVS-12-e02269-s003.xlsx-13_CRAPome_analysis-Unnamed_9
Genes (247): AAK1 ABCF2 ABI1 ACBD3 ADSL AFAP1 AIMP2 AIP AKR1A1 ALDOC AMPD2 ANK1 ANKFY1 ANKHD1 ANKRD17 ANLN ANXA6 AP1M1 API5 APLP2 ARFGAP1 ARFGAP3 ARFGEF1 ARFGEF2 ARHGEF10 ARL8A ASNS ATG3 ATL3 ATP13A1 ATP2C1 ATP6V1B2 BAG3 BCAR1 BCAR3 BLZF1 CAMK2D CAMK4 CAPN1 CARM1 CAV1 CBR3 CCDC50 CD2AP CDCP1 CDKN2A CDV3 CHCHD3 CLINT1 CLTA CLUH CNOT1 CNOT12 COMT COPS2 CORO1B CPSF7 CRIP2 CTNND1 DBNL DCTPP1 DFFA DHX36 DIAPH1 DIDO1 DIS3 DNAJC1 DNAJC13 DNMBP DOCK7 DST DTX3L DYM EDC4 EEA1 EGFR EHD1 EIF4G2 EPS8 ERBIN ERC1 FADS2 FAM50A FKBP8 FLII FMR1 FNDC3B FRMD4A FXR1 FXR2 GAK GAPVD1 GBF1 GFPT2 GJA1 GLRX3 GNAI2 GOLGA2 GOLGA3 GOLGA4 GOPC GRHPR GSTP1 GYS1 HARS1 HBS1L HELZ2 HK2 HMOX2 HOOK3 IFI16 IKBKG ITGA3 KANK2 KIRREL1 KPNA6 LAMTOR1 LARP4 LARP4B LRRC47 LRRFIP1 MACF1 MALT1 MAN1B1 MAPK1 MIA3 MICALL1 MOV10 MTMR6 MYCBP MYO1E NARS1 NEK9 NFATC4 NFKB2 NIBAN1 NMT1 NNMT NPLOC4 NR3C1 NSFL1C NUP88 OAS2 OTUD4 PACSIN2 PALM2AKAP2 PARD3 PARP4 PDLIM1 PDLIM7 PDXDC1 PHLDB2 PHPT1 PLIN3 PLPBP POLR1C POLR1E POP1 PPFIBP1 PPM1G PPP1R13L PRKAR2A PRRC1 PSME1 PTK2 PTPN1 PTPN11 PTPN12 PTPN23 PVR PXN RAB35 RAB8A RABGAP1 RAI14 RAP1B RBM4 RBM4B RELA RHOC RHOG RIPK1 RIPK2 RNMT ROBO1 RRAS S100A10 SCAMP4 SCFD1 SCRIB SEC22B SEC23A SEC23B SEC23IP SEC24B SH3GL1 SHC1 SLAIN2 SLC4A7 SLK SNX9 SPAG9 SRM STAM STK3 STX5 STX7 STXBP3 SUPT5H SYNM SYNPO TACC1 TAP1 TBC1D15 TBC1D2 TBC1D22A TBCB TCEA1 TJAP1 TJP2 TMF1 TOE1 TOR1AIP1 TP53BP1 TP53BP2 TPX2 TRA2B TRIP13 TRIP6 TSG101 TXLNA UBXN4 UCK2 USO1 USP5 UTRN VAPA VPS35 VTA1 WTAP XPO5 XPO7 YLPM1 ZDHHC5 ZFPL1 ZNF207 ZPR1

Column: ADVS-12-e02269-s003.xlsx-14_Overlap-Unnamed_7
Genes (102): AAK1 ACBD3 ADSL AFAP1 AIP ALDOC ANKHD1 ANKRD17 ANLN AP1M1 APLP2 ARFGAP3 ARFGEF1 ATG3 ATP13A1 BAG3 BCAR1 CARM1 CD2AP CDCP1 CDV3 CLTA CNOT1 COPS2 CTNND1 DCTPP1 DHX36 DNAJC13 DNMBP DST EDC4 EEA1 EHD1 ERBIN ERC1 FNDC3B FXR2 GAK GAPVD1 GFPT2 GNAI2 GOLGA2 GOLGA3 GOPC GSTP1 HBS1L KANK2 KPNA6 LARP4B LRRFIP1 MAN1B1 NARS1 NEK9 NFKB2 NIBAN1 NMT1 NR3C1 NSFL1C PACSIN2 PALM2AKAP2 PARD3 PARP4 PDLIM1 PHLDB2 PHPT1 PLIN3 POLR1C PPFIBP1 PPM1G PPP1R13L PTK2 PTPN1 PXN RAI14 RAP1B RBM4 RBM4B RHOG RRAS SCFD1 SCRIB SEC23B SEC23IP SEC24B SHC1 SLAIN2 SNX9 STAM STX5 STXBP3 SYNM SYNPO TACC1 TBC1D15 TJAP1 TOR1AIP1 TP53BP1 TP53BP2 TRIP13 ZDHHC5 ZFPL1 ZNF207

Column: ADVS-12-e02269-s003.xlsx-14_Overlap-Unnamed_16
Genes (246): AAK1 ACBD3 ADSL AFAP1 AIP AKAP1 AKAP8L AKR1A1 ALDOC AMPD2 ANK1 ANKHD1 ANKRD17 ANLN AP1M1 APBB2 APLP2 ARFGAP1 ARFGAP3 ARFGEF1 ARHGEF10 ASNS ATG3 ATP13A1 ATP6V1B2 ATXN2 BAG3 BAIAP2 BCAR1 BCAR3 BEGAIN BLZF1 BRAT1 CAMK4 CARM1 CBR1 CBR3 CD2AP CDC40 CDCP1 CDKN2A CDV3 CLASP2 CLPP CLTA CNOT1 COPS2 CORO1B CPNE8 CPSF7 CRIP2 CTNND1 DBNL DCBLD2 DCTPP1 DHX36 DIS3 DNAJC13 DNMBP DOCK7 DST EDC4 EEA1 EGFR EHD1 EPS8 ERBIN ERC1 ERRFI1 FADS2 FLII FNDC3B FRMD4A FRYL FXR1 FXR2 GAGE2D GAGE6 GAK GAPVD1 GBF1 GFPT2 GIGYF2 GLRX3 GNAI2 GOLGA2 GOLGA3 GOPC GPD2 GRHPR GSTP1 HARS1 HBS1L HDGF HELZ2 HK2 HLA-A HMMR HMOX2 HOOK3 IFI16 IGBP1 IK IL6ST IRF2BPL ITGA2 ITGA3 JUND KANK2 KCTD5 KIRREL1 KPNA6 LAMTOR1 LARP4B LAS1L LRRFIP1 LSG1 LSR MACF1 MALT1 MAN1B1 MAPK1 MDC1 MED12 MFN2 MICALL1 MYG1 NARS1 NEK9 NELFA NFATC4 NFKB2 NIBAN1 NIFK NMT1 NNMT NPEPPS NR3C1 NRDC NSFL1C NUMBL OAS2 OGA PACSIN2 PALM2AKAP2 PALS2 PARD3 PARP4 PDLIM1 PHLDB2 PHPT1 PLIN3 PLPBP PML POLR1C PPFIA1 PPFIBP1 PPM1G PPP1R13L PQBP1 PRRC2B PTK2 PTPN1 PTPN12 PURB PVR PXN RAB5C RAI1 RAI14 RAP1B RBM4 RBM4B RBM8A RELA RFC2 RHOG RIPK1 RNMT ROBO1 RRAS S100A10 SAE1 SCAMP4 SCFD1 SCRIB SEC23A SEC23B SEC23IP SEC24A SEC24B SHC1 SLAIN2 SLC25A12 SLU7 SMARCC1 SNAP29 SNX9 SPCS2 SRI SRM SRPK1 SRPRA STAM STAM2 STX5 STXBP3 SYNGR2 SYNM SYNPO TACC1 TACC3 TAP1 TBC1D15 TBC1D2 TBC1D22A TBCB TCF25 TDRD12 TJAP1 TMF1 TMOD3 TNPO1 TNRC6B TOR1AIP1 TP53BP1 TP53BP2 TRIP13 TRPV2 TSR1 TUT7 TXLNA UBXN4 USP5 USP9X UTRN VAPA VTA1 WASF2 XPO5 XPO7 XRN1 ZDHHC5 ZFPL1 ZNF207 ZPR1

Column: ADVS-12-e02269-s003.xlsx-14_Overlap-Unnamed_18
Genes (46): APBB2 BAIAP2 BEGAIN BRAT1 CBR1 CDC40 CLASP2 CPNE8 DCBLD2 FRYL GAGE2D GAGE6 GPD2 HLA-A HMMR IRF2BPL ITGA2 JUND LAS1L LSR MDC1 MED12 MFN2 NELFA NIFK PPFIA1 PQBP1 PRRC2B PURB RAB5C RAI1 RBM8A SEC23A SLC25A12 SMARCC1 SNAP29 SPCS2 SRPRA STAM2 TACC3 TCF25 TDRD12 TMOD3 TNPO1 TNRC6B TRPV2

Column: ADVS-12-e02269-s003.xlsx-14_Overlap-Unnamed_19
Genes (46): AKR1A1 AMPD2 ANK1 ARFGAP1 ASNS ATP6V1B2 BCAR3 BLZF1 CAMK4 CBR3 CDKN2A CORO1B CPSF7 CRIP2 DOCK7 FADS2 FRMD4A FXR1 GRHPR HARS1 HELZ2 HK2 HMOX2 IFI16 MALT1 MAPK1 MICALL1 NFATC4 NNMT OAS2 PLPBP PTPN12 PVR RELA RNMT ROBO1 S100A10 SRM TAP1 TBC1D2 TBC1D22A TBCB UTRN VAPA VTA1 XPO7
